Paper: PMC12227726
Source: Rummagene, which extracts columns of genes from supplementary tables. Genes are given as human symbols even where the study used another organism, and not in the table's order.

Column: 41598_2025_Article_8176.nxml-Table_3-Function
Genes (10): F7, F9, F2, ATP5PF, F12, F11, F8, F5, F3, F10
